Paper: PMC10219872
Gene lists read by software from the paper's tables and supplementary files (Rummagene). Names were converted to human gene symbols, whatever the organism studied; row order is not kept.

Column: 420_2023_1963_MOESM2_ESM.xlsx-modelresults-outcome; 420_2023_Article_1963.nxml--AD
Caption: Supplementary file2 (XLSX 18 KB)
Genes (5): CP, GEM, MTX1, PACC1, STK36
